Paper: PMC10634160
Source: Rummagene, which extracts columns of genes from supplementary tables. Genes are given as human symbols even where the study used another organism, and not in the table's order.

Column: 12920_2023_Article_1698.nxml--Down-regulated
Caption: network exhibited the interactions between DEmiRNAs and hub DEmRNAs (Fig. 3B, C and Table **5**)  miRNAs-mRNA interactionsKDRCKAP5RPL36CAPZA2TGFB1NINMAPKAPK2DYNC1LI2SLAIN2HSPA1BNPAS2RESTHSP90AB1NOS3CHAF1BSLC2A3
Genes (6): KDR CENPF CKAP5 RPL36 CREB1 RACGAP1

Column: 12920_2023_Article_1698.nxml--Unnamed_2
Genes (6): CAPZA2 NIN EIF2S1 MAPKAPK2 STX4 TGFB1

Column: 12920_2023_Article_1698.nxml--Unnamed_3
Genes (6): HSPA1B SCAMP2 SLAIN2 SLC6A4 DYNC1LI2 SEMA4B

Column: 12920_2023_Article_1698.nxml--Unnamed_4
Genes (5): NPAS2 PLCXD2 REST ATP5F1B KIF1A

Column: 12920_2023_Article_1698.nxml--mRNA
Genes (15): RACGAP1 KCNC4 RCOR3 NPAS2 SLC6A4 CREB1 PLCXD2 ATP5F1B PELO EIF2S1 CENPF SEMA4B STX4 KIF1A SCAMP2

Column: 12920_2023_Article_1698.nxml--mRNA_1
Genes (16): TGFB1 CHAF1B CAPZA2 SLAIN2 CKAP5 NOS3 RPL36 HSPA1B KDR MAPKAPK2 REST DYNC1LI2 HSP90AB1 SLC2A3 NPAS2 NIN
